Paper: PMC6413474
Source: Rummagene, which extracts columns of genes from supplementary tables. Genes are given as human symbols even where the study used another organism, and not in the table's order.

Column: main.nxml--Gene
Caption: = 8.7 [95% CI 4.2, 17.5], p = 2.6 × 10−9 (Fig. 2B and **Table 4**)  Top genome-wide associations with Pandemrix-associated narcolepsy after adjustment for HLA-DQB1*0602GDNF-AS1AC004160.1ABCC1Upstream of ANKS6HSPA9COX10-AS1MIR4500HGAP01999.1CHODLFARS2LCP2CNTD1WNK4Downstream of RAMP2RAMP2DOCK8AC112206.2/AC106798.1MYOM2AC034268.2FOXN3UNC79LINC00671KCNG2ANKS6GALNT12
Genes (15): ABCC1 ANKS6 CHODL CNTD1 DOCK8 FARS2 FOXN3 GALNT12 HSPA9 KCNG2 LCP2 MYOM2 RAMP2 UNC79 WNK4
